Source: Rummagene, which extracts columns of genes from supplementary tables. Genes are given as human symbols even where the study used another organism, and not in the table's order.

Genes (16): HIF1A, WAC, ANKS1B, EPSTI1, KIF4A, MMP11, UBE2D2, FBXW7, GFRA1, PGR, CDYL, GAPDH, ERBB2, NR3C2, CDC27, AKT3
Column: KRNB_20_2272468.nxml--Gene_symbol
Caption: cases of breast cancer [99,100]. CircRNAs involved in ER+ breast cancer are listed in **Table 1**  CircRNAs in different breast cancer subtypes (from 2017 to 2022)FOXO3aCDK1/CDK6/CHEK2SFRP1ANLNPI3K/AKTHER2–103LIFBCL11AGFRA1KIF4ACDCA3FBXW7GATA3AKT/STAT3HRD1WWP1PI3K/Akt/mTORTGF-β1

Genes (11): WWP1, ANLN, SYVN1, LIF, SFRP1, BCL11A, CDCA3, GATA3, GFRA1, FBXW7, KIF4A
Column: KRNB_20_2272468.nxml--Altered_protein_expression

Paper: PMC10730165
